Paper: PMC4710177
Gene lists read by software from the paper's tables and supplementary files (Rummagene). Names were converted to human gene symbols, whatever the organism studied; row order is not kept.

Column: v1.xml-Table_II-RP
Genes (7): RPL22 RPL24 RPL29 RPL38 RPS19 RPS20 RPS29
